Paper: PMC9892587
Source: Rummagene, which extracts columns of genes from supplementary tables. Genes are given as human symbols even where the study used another organism, and not in the table's order.

Column: 41598_2023_29036_MOESM3_ESM.xlsx-Table_S2-Unnamed_2
Caption: Supplementary Information 3
Genes (6): CALML3, DCD, AZGP1, CALML5, S100A7, CAMP

Column: 41598_2023_29036_MOESM4_ESM.xlsx-Table_S3-Unnamed_2
Caption: Supplementary Information 4
Genes (56): MYH6, AZGP1, KRT36, KRT9, PTCHD3, UBA52, PFAS, KRT16, MYH8, SERPINA12, KRT14, FLG2, KRT1, KRT2, KRT84, TXN, KRT17, KRT77, GOT2, KRT13, KRT10, CALML5, ALB, KRT34, DNTTIP1, FABP5, KRT6B, SRCAP, KLK11, FLG, KRT33B, DCD, PIP, LTF, KRT19, DSP, DEFB103A, KRT4, ADM, JUP, S100A8, KRT31, CSTA, SORL1, CALML3, LRP2, S100A7, KRT5, PCDH11Y, CDSN, FLNB, S100A9, SHROOM3, SETX, CASP14, CHD3
